Paper: PMC8894600
Source: Rummagene, which extracts columns of genes from supplementary tables. Genes are given as human symbols even where the study used another organism, and not in the table's order.

Column: DataSheet_1.xls-Table18-Unnamed_1
Caption: (40). The majority of the participants were of European ancestry in each GWAS ( **Supplementary Table 1**)  Click here for additional data file
Genes (681): AADAC, ABHD12, ACADS, ACAN, ACAP1, ACBD4, ACO2, ACTN2, ACTR10, ACTR1A, ACTR1B, ADAM15, ADARB1, ADAT1, ADGRB2, AGBL4, AHCY, AKIRIN2, AKR1A1, ALG3, ALKAL2, ALOXE3, AMN, AMT, ANKK1, ANKRD36, ANKRD7, AP2M1, APEH, ARFRP1, ARHGAP17, ARHGAP27, ARHGEF25, ARHGEF26, ARL17A, ARL3, ARMC1, ARPC1A, ARPC1B, ARPC5L, ARTN, AS3MT, ASCC3, ASPG, ASPSCR1, ATF6B, ATP1B2, ATP2C1, ATP5MF, ATP5MK, ATP6V0B, ATXN1L, AUTS2, B4GALNT1, B4GALT2, BAD, BAG5, BCKDK, BCL11A, BDNF, BEND7, BHLHA15, BICRAL, BIN3, BLID, BLK, BLTP3A, BMPR2, BORCS7, BRD3, BRF1, BSN, BTRC, BUD31, C10orf95, C12orf43, C17orf107, C17orf75, C22orf23, C2orf15, C2orf69, C3orf62, C4A, C6orf120, C8orf58, CA9, CABP1, CACNA1D, CADM2, CALB1, CALHM3, CAMKK2, CAMKV, CAMSAP3, CAMTA2, CAND2, CARD11, CBX8, CCAR2, CCDC134, CCDC167, CCDC24, CCDC40, CCDC71, CCDC88B, CCM2L, CCN4, CD276, CD40, CD47, CDC42BPA, CELF2, CENPM, CENPV, CHADL, CHCHD4, CHCHD5, CHML, CHRAC1, CHRNA2, CHRNB2, CHST10, CHST9, CHTF8, CIAO3, CIMIP7, CKB, CLEC18A, CLU, CNNM2, CNTLN, CNTNAP4, CNTROB, COA1, COA8, COG4, COL18A1, COMMD7, COPS6, COPZ2, COQ5, CORO1C, COX4I2, COX6A1, CPSF4, CRHR1, CRTAP, CRTC2, CRYBA1, CSF3, CSPG5, CTC1, CTDP1, CTSB, CTTNBP2, CUL3, CUTA, CYP17A1, CYP2D6, CYP2D7, CYP3A7, DAG1, DALRD3, DAP, DECR1, DEFB118, DEFB123, DEFB124, DEFB134, DEPDC1B, DESI1, DHRS4, DHRS4L2, DHRS7, DHX36, DHX38, DIPK1B, DIPK2A, DLX5, DLX6, DNAAF11, DNAJB12, DNAJC19, DPY19L4, DRC8, DRD2, DUSP3, DYNLRB1, ECE2, EDEM2, EHMT2, EIF5, ELOVL7, ENO4, EP300, EPHX2, ERAP2, ERBB2, ERCC8, ERI1, EXOC5, FABP3, FAM117B, FAM124B, FAM167A, FAM86B2, FBRS, FBXL16, FBXL20, FBXO31, FBXO9, FDFT1, FES, FHIP2B, FIBP, FMNL1, FRMD8, FXR1, FZD7, GALR3, GAPVD1, GATAD2B, GBE1, GCAT, GCN1, GKAP1, GLB1, GLT8D1, GLYCTK, GMPPB, GNAT1, GNGT2, GNL3, GNMT, GOLGA1, GPR137, GPX1, GRB7, GRID2, GRIK2, GRK5, GSDMB, GSDME, GSTA4, GSTA5, GSTO1, GSTO2, GTF3C5, GTF3C6, GUCY2D, H1-0, HACD2, HACE1, HAX1, HEMK1, HHLA2, HLA-DPA1, HOMER2, HYAL1, HYAL3, HYI, HYKK, ICA1, ICA1L, IFT57, IFT70A, IGF1R, IHO1, IKZF4, IL15, IL34, IL6R, ILRUN, IMMP2L, INKA1, INPP4B, IP6K1, IQCH, ISL1, ITCH, ITGA4, ITGAM, ITGAX, ITIH1, ITIH4, ITPR3, ITPRIP, JPH3, KANSL1, KAT8, KCNAB3, KCNG2, KCNJ11, KCNK7, KDM4A, KIF1C, KLC1, KLHDC10, KLHDC8B, L3MBTL2, LCA5L, LIN7C, LIPT1, LMF1, LMO3, LONRF2, LRGUK, LRRC37A, LRRC37A2, LRRC45, LRRC69, LRRN3, LURAP1, LY6G5C, LY75, LYG1, LYG2, LYLDT1, LYZ, MAML3, MAP1LC3A, MAP1LC3B, MAP2K5, MAP3K20, MAP4, MAPKAP1, MAPKAPK3, MAPRE1, MAPT, MARK3, MARVELD3, MDFIC, MDGA1, MED8, MEI1, MET, METAP1D, METRN, METTL15, METTL26, METTL3, MFHAS1, MGAT4C, MGST1, MIEN1, MITD1, MLLT10, MMACHC, MMD, MNT, MON1A, MOV10, MPL, MRPL43, MSH6, MSRA, MST1, MST1R, MTFR1, MTMR9, MUSTN1, MUTYH, MYH7B, MYRFL, NAA38, NAGA, NAGS, NBEAL1, NBN, NCAM1, NCKIPSD, NCOA6, NCR3LG1, NDUFAF2, NDUFAF3, NECAB1, NECTIN3, NEIL2, NEK4, NELFB, NFAT5, NFE2L1, NGLY1, NHLRC4, NICN1, NINL, NIP7, NKIRAS1, NLRC4, NMD3, NME6, NOB1, NOCT, NOL4L, NOP14, NPM1, NPRL2, NQO1, NRXN2, NSF, NT5C2, NT5DC2, NUCB2, NUP210L, NYAP2, OASL, OLA1, OLFM1, OLFM3, OLFML2A, OPN3, OPRM1, OR2G6, OR2T10, ORAI1, ORC3, OSBPL2, OTUD6B, OTX1, OVCH2, P4HTM, PATL1, PBRM1, PBX3, PCCA, PCMTD1, PCMTD2, PCP4, PDAP1, PDCD11, PDE2A, PDE7A, PDIA4, PDPR, PDZD8, PEBP4, PEPD, PFKM, PGAP3, PHC2, PHF10, PHF20L1, PHTF1, PHYH, PIAS1, PICK1, PIGQ, PIK3C2A, PIP4P2, PITRM1, PITX3, PKD1L3, PLA2R1, PLEKHM1, PNMA2, PNMT, POC1A, POFUT2, POLL, POLR2F, POLR3H, POMGNT1, POP5, PPM1M, PPP1R13B, PPP1R14B, PPP1R16A, PPP1R18, PPP1R1B, PPP1R3B, PPP3CC, PPP6C, PRAG1, PRKAR2A, PRMT6, PROCR, PRR15L, PRSS36, PRSS51, PSMD11, PSMG3, PTBP2, PTCD1, PTDSS1, PTK2, PTPRCAP, PTPRF, PTPRG, PYCARD, PYDC1, QRICH1, RAB3IP, RAB40C, RAB5B, RABEPK, RABGAP1L, RAC3, RALGDS, RAMAC, RANBP17, RANGAP1, RBM43, RBM45, RBM5, RBM6, RCVRN, REEP1, RERE, REV3L, RFT1, RGL2, RGS10, RHBDL1, RHBDL3, RHOA, RHOT2, RIF1, RNF123, RNF39, RNF40, RNF8, RPF2, RPL23A, RPL35, RPLP0, RPS18, RPS26, RRP7A, RTEL1, RTN4RL1, SAPCD1, SART3, SATB1, SCAI, SCARA5, SCN7A, SDF2, SDK1, SEMA3F, SEMA4G, SEMA6D, SEPTIN3, SERHL2, SERPINI1, SERTAD4, SF3B3, SFMBT1, SFXN2, SGK2, SH3BGR, SHISA5, SHTN1, SKOR1, SLC10A7, SLC16A8, SLC22A17, SLC24A3, SLC25A35, SLC26A7, SLC35B4, SLC35G5, SLC38A3, SLC5A11, SLC60A2, SLC68A1, SMCO4, SMG6, SMURF1, SNF8, SNRPC, SORCS3, SOX7, SPAST, SPCS1, SPPL2C, SPPL3, SREBF2, SRR, SRSF9, SSTR5, ST3GAL3, STARD3, STIMATE, STMN3, STUB1, STX19, STX1B, STX4, SUFU, SUOX, TAF5, TANK, TCF20, TCTA, TDRD9, TECPR1, THAP5, THSD7B, TIE1, TLCD5, TM6SF1, TMED6, TMEM119, TMEM120B, TMEM132B, TMEM132E, TMEM18, TMEM225B, TMEM64, TMEM69, TNFAIP6, TNFRSF13C, TNKS, TOB2, TOGARAM2, TOP2B, TP53INP2, TPM3, TPPP2, TRAF3IP2, TRAF3IP3, TRAPPC9, TRIAP1, TRIM8, TRIOBP, TRIT1, TRMT61A, TRPC4AP, TRPS1, TRUB2, TSGA10, TSPAN10, TTC28, TTC29, TTL, TYW1B, TYW5, UBA7, UBE2E3, USP14, USP17L2, USP17L7, USP34, USP4, USP7, VIRMA, VKORC1, WBP1L, WBP2NL, WDR24, WDR27, WDR38, WDR6, WDR82, WDR90, WFIKKN1, WNT3, WSCD2, WWP2, XDH, XKR6, XPO7, XRCC3, XRCC6, XYLT1, ZCCHC17, ZDHHC22, ZEB2, ZFHX3, ZFYVE21, ZKSCAN5, ZNF19, ZNF362, ZNF641, ZNF646, ZNF652, ZNF668, ZNF7, ZNF789, ZNF821, ZNF843

Column: DataSheet_1.xls-Table19-Unnamed_1
Caption: (40). The majority of the participants were of European ancestry in each GWAS ( **Supplementary Table 1**)  Click here for additional data file
Genes (1386): A1CF, A4GNT, AAMDC, AARS1, ABCB10, ABCB9, ABCC10, ABCC5, ABCC8, ABCG5, ABCG8, ABHD16A, ABO, ACADS, ACE, ACP2, ACTL10, ACTN1, ACTR10, ACTR8, ACYP2, ADAMTS16, ADAMTS9, ADAMTSL3, ADAMTSL4, ADCK5, ADCY5, ADCY6, ADK, ADRA1B, ADRA2A, AFF3, AGAP5, AGER, AGPAT1, AIF1, AJM1, AKIP1, AKIRIN1, AKTIP, ALKAL2, ALKBH4, ALKBH5, ALOX15, ALS2CL, AMFR, AMN, AMY2B, ANAPC5, ANK1, ANKDD1B, ANKFY1, ANKH, ANKLE2, ANKRD28, ANO3, ANPEP, AOC1, AP3M2, AP3S2, APIP, APOBR, APOM, ARAP1, ARFRP1, ARG1, ARHGAP19, ARHGDIG, ARID3B, ARID4A, ARL14EP, ARL16, ARL6IP4, ARMC10, ARMS2, ARNT, ARSB, ASB8, ASCC2, ASIP, ASXL2, ATF6B, ATG16L2, ATP13A1, ATP1B2, ATP2A1, ATP2A3, ATP5MC1, ATP6V0A1, ATP6V0A2, ATP6V1B2, ATP6V1G2, ATP8B2, ATPAF2, ATRAID, ATXN2L, AXIN1, B3GALNT2, B4GALNT2, BABAM2, BAG6, BAK1, BCAR1, BDH2, BDNF, BECN1, BEND7, BHLHE41, BHMT, BHMT2, BIN3, BIRC6, BLK, BLVRA, BMF, BMP6, BMP8A, BMPR1B, BNIPL, BOLA1, BOLA2, BOP1, BPTF, BRD2, BRD3OS, BRMS1, BRPF3, BTAF1, BTBD1, BTD, BTNL2, C11orf21, C12orf43, C15orf61, C1GALT1, C1QTNF4, C1orf56, C2, C20orf204, C22orf31, C2CD4A, C4A, C4B, C6orf15, C8orf58, C8orf74, C8orf82, CABP1, CACNA1G, CAD, CALCOCO2, CALR, CAMK1D, CAMK2B, CAMKK1, CAMKV, CAMTA1, CAMTA2, CAND2, CARD9, CARMIL3, CARS1, CATSPER2, CATSPERQ, CAVIN1, CBX1, CCAR2, CCDC12, CCDC127, CCDC17, CCDC47, CCDC62, CCDC77, CCDC88C, CCDC91, CCDC92, CCHCR1, CCM2, CCNE2, CCSAP, CD101, CD2BP2, CD52, CD79B, CD8B, CDC123, CDC42SE1, CDC5L, CDHR4, CDIPT, CDK18, CDK2AP1, CDKL2, CDKN2B, CDKN2C, CDPF1, CDSN, CELF1, CELSR1, CENPE, CENPU, CENPW, CEP295, CEP57, CEP68, CERS1, CERT1, CFAP184, CFAP276, CFAP44, CFAP61, CFB, CFD, CFDP1, CGREF1, CHADL, CHFR, CHMP3, CHMP4B, CHST8, CISD2, CITED2, CKB, CKMT1A, CLDN18, CLDN23, CLDN7, CLEC18A, CLEC18C, CLEC3B, CLIC1, CLSTN1, CMIP, CNTD1, CNTN2, CNTNAP1, COA8, COASY, COBLL1, COG8, COL18A1, COMMD2, COMMD4, COMMD5, COPZ2, CORO6, COX14, COX6A1, CPEB3, CPNE4, CPNE6, CPNE7, CRB2, CRIP3, CRK, CRY2, CSF1, CSF3, CSGALNACT1, CSK, CSNK2B, CSPG5, CTRB1, CTRB2, CTSB, CTSW, CTSZ, CTTNBP2, CWF19L1, CWH43, CYB5D2, CYP11A1, CYP21A2, CYP26A1, CYTH1, DAND5, DAPK2, DCAF16, DCAF7, DCP2, DCUN1D4, DDAH2, DDB1, DDR1, DDX39B, DDX42, DDX52, DEF8, DEFB134, DENND1A, DENND2B, DENND6B, DEUP1, DGAT1, DGKB, DGKD, DGKZ, DHDDS, DHFR2, DHODH, DHPS, DHRS11, DHRS4, DHX38, DHX40, DHX58, DIP2A, DLG2, DLK1, DMGDH, DMPK, DMWD, DNAH10, DNAH7, DNAJC5, DNASE2, DNLZ, DOC2A, DOK4, DPF2, DPY19L4, DRC3, DRC4, DRG2, DSTYK, DTX3L, DUSP14, DVL3, DXO, DYNC2H1, DYNC2LI1, DYNLL1, DZIP1L, ECE2, ECM1, EFEMP2, EFHC1, EGFL7, EHD4, EHHADH, EHMT2, EIF2AK4, EIF2B5, EIF3C, EIF5, EIF5A2, EIF5AL1, ELL3, ELOVL4, ELP6, EMB, EME2, EMID1, EML2, ENOX1, ENTR1, ENTREP3, EP300, ERBB2, ERI1, ERLIN1, ERN1, ERO1B, ESYT3, ETFA, ETV1, ETV7, EVA1B, EVI2A, EVI2B, EVI5L, EXOSC1, EXOSC10, EXOSC6, EXT2, EXTL1, EYA1, FADS1, FADS2, FADS3, FAH, FAIM, FAM107A, FAM13A, FAM167A, FAM180B, FAM184A, FAM186A, FAM186B, FAM227B, FAM229A, FAM234A, FAM234B, FAM86B1, FAM86B2, FAM89B, FAM90A10, FANCC, FARSA, FBP2, FBRSL1, FBXL13, FBXL20, FBXL22, FBXO17, FBXO22, FBXO46, FBXW7, FCHO2, FCHSD2, FDFT1, FDPS, FEN1, FGF17, FGF7, FIBP, FIG4, FLOT1, FMO2, FNBP4, FNDC4, FOCAD, FOLH1, FRAT1, FRAT2, FRMD1, FRMD4B, FRMD8, FRYL, FSCN2, FTO, FTSJ3, FXR2, G3BP2, GABPB2, GALNT9, GAP43, GAS2L1, GATAD2A, GBA1, GCDH, GCK, GCKR, GCNT4, GDPD3, GGNBP2, GGPS1, GIGYF1, GIGYF2, GIMAP5, GIN1, GIPR, GIT1, GJC1, GLDN, GLP1R, GMPPB, GNAS, GNGT2, GOLGA3, GOLGA7, GOLPH3L, GOPC, GP1BA, GPAT4, GPN1, GPR21, GPR4, GPSM1, GPSM3, GRB14, GSAP, GTF2H4, GTF2IRD2, GTF2IRD2B, H1-0, H1-10, H1-7, H2AC18, HAAO, HACD4, HACL1, HAUS6, HBQ1, HCN3, HECA, HELB, HERC1, HEY2, HEYL, HGH1, HHEX, HIBADH, HIP1, HLA-B, HLA-C, HLA-DMB, HLA-DPA1, HLA-DQA1, HLA-DQA2, HLA-DQB1, HLA-DQB2, HLA-DRA, HLA-DRB1, HLA-DRB5, HMBS, HMCES, HMG20A, HMGCR, HNF1A, HOMER1, HOOK2, HOXB2, HOXB3, HOXB5, HOXB7, HP, HPCAL4, HPR, HSD17B1, HSD17B12, HSF1, HSF2BP, HSPA1B, HSPA1L, HTR3C, ICAM2, ICAM3, IDH2, IER2, IER3, IFT172, IFT38, IFT52, IFT80, IGF2BP2, IGF2R, IGHMBP2, IL17REL, IL20RA, IL6R, IMP3, INCA1, INHBB, INKA1, INO80E, INPP5E, INSM1, INSR, INSYN1, INTS4, INTS8, IPO9, IQCH, IQCK, IRAG1, IRAK3, IRS1, IRX3, ISCA2, ISL2, IST1, ITGAE, ITGAL, ITGB6, ITPKA, JAKMIP1, JAZF1, JMJD7, JMY, KANSL1, KAT5, KAT8, KCNE3, KCNH2, KCNH4, KCNH6, KCNJ11, KCNJ12, KCNK17, KCNK7, KCTD13, KDM4B, KHK, KIAA0408, KIAA1586, KIF17, KIF24, KIF6, KIF7, KIF9, KIFC1, KIFC2, KL, KLC2, KLF1, KLF14, KLHL18, KLHL21, KLHL24, KLHL35, KLHL42, KMT5A, KNOP1, KPNA1, KPNA2, KPTN, KREMEN1, KRTCAP3, KSR2, L3MBTL2, L3MBTL3, LAP3, LARGE2, LASP1NB, LAT, LCMT2, LCN10, LCORL, LDHB, LDHD, LEPROT, LGR5, LGSN, LHX8, LIF, LIMD2, LIME1, LIN7C, LINGO1, LKAAEAR1, LLGL1, LMBR1, LMF1, LMOD1, LPA, LPL, LRPPRC, LRRC10B, LRRC14, LRRC17, LRRC46, LRRC57, LRRC66, LRRN2, LRWD1, LST1, LTA, LTBP3, LTK, LY6G5B, LY6G5C, LY6G6F, MACF1, MACIR, MAFF, MAN1A2, MAN2A2, MAN2B1, MAN2B2, MAN2C1, MANBA, MANSC4, MAP1A, MAP1LC3A, MAP2K3, MAP3K1, MAP3K13, MAP3K3, MAP4, MAP6D1, MAPDA, MAPK11, MAPK12, MAPK3, MAPKBP1, MAPRE3, MARK3, MAST1, MAU2, MAZ, MC1R, MCC, MCM9, MDC1, MDGA1, MEAK7, MED1, MED23, MED27, MED28, MEIOC, METAP2, METRN, METTL21A, MFHAS1, MGA, MICA, MICALL1, MICB, MIEF2, MIEN1, MKRN2, MKRN2OS, MLF1, MLLT11, MLX, MMP17, MON1A, MPG, MPHOSPH9, MPIG6B, MPV17L, MRAS, MRC2, MRFAP1L1, MRGPRF, MRPL10, MRPL14, MRPL28, MRPS30, MRPS9, MSANTD1, MSH5, MSI1, MSRA, MST1, MST1R, MTAP, MTCH2, MTMR2, MTMR9, MTNR1B, MTRFR, MUC1, MUC22, MUC4, MVP, MYBL2, MYBPC3, MYCBPAP, MYCL, MYEOV, MYL5, MYLK, MYO15A, MYO19, MYO5C, MYO6, NAA11, NAA38, NAALADL1, NAGLU, NAP1L4, NAPEPLD, NAT9, NBEAL2, NCF1, NCKAP5L, NCR3LG1, NDUFAF1, NDUFAF4, NDUFAF6, NDUFS3, NDUFS4, NECTIN2, NEGR1, NEIL1, NEIL2, NEK6, NELFE, NEO1, NF1, NF2, NFAT5, NFATC2IP, NFE2L1, NGF, NHERF1, NHSL1, NIPSNAP2, NIPSNAP3A, NKX6-3, NLRC3, NME6, NME9, NMI, NOB1, NOMO1, NOP14, NOTCH2, NOTCH4, NOXRED1, NPC1, NPC2, NPIPA1, NPIPA5, NPIPB6, NPIPB7, NPIPB9, NPLOC4, NPRL3, NQO1, NR1H3, NRBP1, NT5C1A, NTAN1, NUAK2, NUCB2, NUCKS1, NUDT5, NUP133, NUP160, NUP210, NUPR1, NUPR2, NUS1, NUSAP1, OASL, OCIAD1, OGDH, OGFOD2, OIP5, OMG, OPA3, OPRL1, OPRM1, OR10Q1, OR8S1, ORAI1, ORAI2, OSBPL11, OSBPL5, OSER1, OXCT2, OXER1, P2RX1, P2RX2, P2RX4, P2RX7, PABPC4, PACS1, PAFAH1B2, PAK1, PAM, PAM16, PARP10, PARP9, PCBD1, PCCB, PCDH17, PCDH20, PCK2, PCNX3, PDE2A, PDE8B, PDGFC, PDHX, PDIA2, PDIK1L, PDILT, PDLIM2, PDPR, PDXDC1, PEAK1, PELO, PEMT, PFKFB4, PGAP3, PGAP6, PGM1, PGRMC2, PHACTR4, PHF13, PHIP, PHLDA2, PIGQ, PIGV, PIGW, PIK3C2A, PIM3, PINX1, PITPNM2, PKDREJ, PLA2G4B, PLA2R1, PLEKHA1, PLEKHA3, PLEKHA7, PLEKHH2, PLEKHH3, PLXND1, PM20D1, PMAIP1, PML, PMPCA, PNMT, PNPLA3, PNPO, POC5, POFUT4, POLK, POLR1G, POLR2J3, POLR3K, POMGNT1, POP5, POU5F1, PPARA, PPARG, PPIP5K2, PPM1G, PPP1R16A, PPP1R18, PPP1R1B, PPP1R3B, PPP2R2C, PPP2R3A, PPP6R2, PPT2, PRAG1, PRC1, PRDM8, PRDX2, PRKCD, PROX1, PRR15L, PRR29, PRR33, PRRC2A, PRRT1, PRRT2, PRSS3, PRSS51, PSMA3, PSMB9, PSMC3, PSMC3IP, PSMC5, PSMD2, PSORS1C1, PSORS1C2, PSPH, PSTPIP1, PTGFRN, PTH1R, PTPDC1, PTPMT1, PTPN23, PTPN9, PTPRJ, PXMP2, PYROXD1, QSER1, QSOX2, RAB11FIP4, RAB1A, RAB29, RAB5C, RABEP2, RABGAP1, RACGAP1, RAD18, RAD23A, RAF1, RAI1, RALY, RALYL, RAMAC, RAMP3, RANGAP1, RAPSN, RASA4B, RASAL2, RASSF1, RASSF8, RBAK, RBBP5, RBKS, RBL2, RBM43, RBM5, RBM6, RBMS1, RC3H2, RCC1, RCC1L, RCCD1, RCN2, RECQL, RECQL4, REEP3, RELT, RETREG3, RFLNA, RFT1, RGS11, RGS12, RGS17, RGS19, RHBDD3, RHBDF1, RHBDL1, RIC3, RILPL1, RILPL2, RIOK1, RMC1, RMI1, RNASEH2A, RNASEH2C, RNF123, RNF141, RNF144B, RNF5, RNF8, ROR1, RP1L1, RPAP1, RPGRIP1L, RPL13, RPL22L1, RPL8, RPLP0, RPP14, RPS13, RPS20, RPS27L, RPS6KA5, RPTOR, RRAS2, RRN3, RSPH9, RTBDN, RTEL1, RTN4, RTP4, SAE1, SALL4, SAXO1, SAXO4, SBK1, SBNO1, SCAF11, SCAMP2, SCAP, SCAPER, SCARB2, SCD5, SCML4, SCN2A, SCRN2, SCRT1, SCUBE2, SEC16A, SEC16B, SEC24C, SEC61A2, SELENOK, SEMA3F, SEMA5B, SENP2, SENP3, SENP6, SEPHS2, SEPTIN9, SETD2, SETD5, SETD9, SEZ6L2, SFMBT1, SFRP1, SFTA2, SFTPA2, SGCB, SGF29, SH2B1, SH3BGRL3, SHISA4, SHISA5, SHROOM3, SIDT1, SIN3A, SIPA1, SKAP1, SKIC2, SKOR1, SLAIN2, SLC12A8, SLC16A6, SLC22A1, SLC22A3, SLC22A7, SLC25A11, SLC25A32, SLC25A39, SLC25A45, SLC2A2, SLC30A2, SLC33A2, SLC35C1, SLC35G2, SLC35G5, SLC36A4, SLC37A4, SLC38A11, SLC38A12, SLC39A10, SLC39A13, SLC41A1, SLC4A1AP, SLC5A1, SLC5A6, SLC6A13, SLC6A7, SLC9B1, SLCO4C1, SLIT2, SLX4, SMAD3, SMARCAD1, SMARCD2, SMC4, SMCO4, SNAP23, SNAPC4, SNF8, SNRNP25, SNRNP35, SNRNP48, SNRPD2, SNUPN, SNX10, SNX11, SNX15, SNX17, SNX18, SNX22, SNX32, SNX33, SOCS2, SORT1, SOX7, SP6, SPATA18, SPATA20, SPDYE2, SPDYE2B, SPIRE2, SPNS1, SPNS2, SPPL3, SPTBN5, SREBF1, SRGAP2, SRGAP3, SRP19, SSH2, SSPN, SSR1, ST6GAL1, STAG1, STARD10, STARD3, STAT3, STEAP2, STK31, STK33, STMN3, STRADA, STRBP, STX19, SULT1A1, SULT1A2, SUMO2, SUPV3L1, SV2A, SV2B, SYCE2, SYMPK, SYN2, SYT7, SYTL2, SYVN1, TAF1D, TANK, TAOK2, TAP1, TAP2, TAPBP, TBC1D3F, TBCE, TBX1, TBX6, TCF12, TCF19, TCF25, TCF7L2, TCP11L1, TCTA, TENT5C, TESMIN, TEX2, TFAP2B, TH, THADA, THAP3, THOC7, THUMPD3, TIGAR, TIGD3, TIMP4, TKT, TLCD3B, TLN2, TM4SF1, TM4SF4, TM6SF2, TMBIM4, TMCC2, TMED4, TMED8, TMEM106B, TMEM138, TMEM150C, TMEM158, TMEM18, TMEM216, TMEM219, TMEM258, TMEM69, TMEM81, TMEM87B, TMEM9B, TNFAIP6, TNFAIP8, TNFRSF6B, TNKS, TNKS2, TNXB, TOM1L2, TOMM22, TOMM7, TONSL, TOP1MT, TOP3A, TP53BP1, TP53INP1, TPCN2, TPM2, TRAF3IP2, TRAIP, TRARG1, TRIAP1, TRIM45, TRIM59, TRIM63, TRIM66, TRIOBP, TRMT61A, TRPS1, TRPT1, TSBP1, TSC22D2, TSEN2, TSHZ3, TSKU, TSPAN10, TSPAN3, TSPAN32, TSPAN8, TTC17, TTC21B, TTC28, TTC38, TTK, TTLL12, TTLL6, TUBB3, TUBG2, TUBGCP6, TUFM, TXNDC15, TXNL4B, TYRO3, UBA6, UBA7, UBAP1, UBAP2, UBE2D3, UBE2E1, UBE2E2, UBE2F, UBE2G1, UBE2I, UBE2Q2, UBE2R2, UBE2W, UBE2Z, UBE3C, UBL7, UCN, UGT1A4, UNC119B, UNC45A, USP17L2, USP17L7, USP35, USP36, USP4, USP44, UTP23, UTP4, VARS1, VARS2, VASP, VDAC2, VEGFA, VEGFB, VIRMA, VPS11, VPS25, VPS28, VPS33B, VPS4A, VSIG10, VTI1A, VWA7, WBP1L, WBP4, WDR97, WFS1, WHR1, WHRN, WSB2, WWP2, XKR6, XPO7, YDJC, YJEFN3, YPEL3, YTHDF2, ZBTB20, ZBTB38, ZBTB46, ZBTB6, ZDHHC18, ZDHHC6, ZFAND6, ZFP36L2, ZFP64, ZFTRAF1, ZFYVE21, ZMIZ2, ZNF10, ZNF140, ZNF169, ZNF19, ZNF205, ZNF232, ZNF236, ZNF251, ZNF26, ZNF268, ZNF277, ZNF280D, ZNF34, ZNF442, ZNF506, ZNF513, ZNF517, ZNF564, ZNF605, ZNF641, ZNF664, ZNF683, ZNF7, ZNF713, ZNF736, ZNF84, ZNF852, ZNF891, ZNF93, ZNHIT3, ZWILCH, ZZEF1

Column: DataSheet_1.xls-Table20-Unnamed_1
Caption: (40). The majority of the participants were of European ancestry in each GWAS ( **Supplementary Table 1**)  Click here for additional data file
Genes (192): ABO, ACAD10, ADAMTS7, AGPAT1, AIDA, AKNAD1, ALDH2, ANKRD13B, APEH, ARHGEF26, ARL3, ARNT, AS3MT, ATF6B, ATP5MC1, ATP6V0A1, ATXN7L2, B9D2, BCAP29, BCAR1, BCAS3, BECN1, BLTP3A, BMPR2, BRAP, BROX, C4B, CAMK2G, CARF, CARM1, CCDC92, CDH13, CDKN2B, CELSR2, CERS2, CFDP1, CHMP3, CHRNB4, CNNM2, COG5, CSNK1G3, CTSH, CTSK, CTSS, CYP21A2, DDX39B, DENND5A, DHX36, DHX58, DMPK, DMWD, DRC3, DXO, EDNRA, EIF2B2, ERP29, ESYT3, FAIM, FAM117B, FAM177B, FCHO1, FES, FHL3, FURIN, GALNT4, GGCX, GIGYF2, GNGT2, GOLPH3L, GPR22, GPX1, GSTM2, GUCY1A1, GUCY1B1, HECTD4, HHIPL1, HHIPL2, HNF1A, HNRNPUL1, HORMAD1, HOXB7, HP, HPR, HSPB9, HTRA1, ICA1L, IL12RB1, IL6R, ILRUN, INA, INKA1, INPP5B, IP6K1, IP6K2, IREB2, IRS1, JCAD, KCNE2, KCNH4, KCNJ13, LIPA, LMOD1, LPA, LPL, MAPKAPK5, MAT2A, MIA3, MRAS, MRPL9, MRPS6, MST1, MST1R, MTAP, MYO15A, NAA25, NAGLU, NAP1L1, NBEAL1, NDST2, NEK9, NEURL1, NICN1, NLRC5, NME9, NT5C2, PARP12, PCSK9, PDGFD, PGF, PHACTR1, PLEKHA1, POC1B, PRKD2, PROCA1, PRRT1, PRXL2A, PSMA4, PSMA5, PSRC1, PVRIG, RAB5C, RAI1, REST, RETREG3, RNF123, RNF181, SF3A3, SFTPB, SH2B3, SLC22A1, SLC22A3, SLC44A2, SMAD3, SMARCA4, SMARCC2, SMG6, SNF8, SNRPC, SORT1, SREBF1, SUSD2, SWAP70, SYPL2, TAF1A, TBC1D7, TCF21, TCF7L1, TDRD10, TDRKH, TGFB1, TGOLN2, TIMM29, TMEM150A, TMEM170A, TOM1L2, TTLL6, TUBG2, TXNL4B, UBA7, UBE2Z, UFL1, UMPS, UTP11, VAMP5, VAMP8, VCL, VPS25, WBP1L, YIPF2, ZKSCAN1, ZNF652, ZNF827

Column: DataSheet_1.xls-Table21-Unnamed_1
Caption: (40). The majority of the participants were of European ancestry in each GWAS ( **Supplementary Table 1**)  Click here for additional data file
Genes (76): ABO, ADAMTS7, AIDA, ALDH2, ANXA4, ARL3, AS3MT, ATP5MC1, ATP6V0A1, BCAS3, BROX, CACFD1, CARF, CDKN2B, CELSR2, CHN1, CSNK1G3, DKK1, DRC3, EDNRA, FAM117B, FAM177B, FES, FHL3, FURIN, GGCX, GUCY1A1, HHIPL2, ICA1L, IL36A, IL6R, JCAD, KCNK5, KCNN3, LIPA, LPA, MIA3, MRPS6, MTAP, NBEAL1, NEURL1, NT5C2, NUP210L, PCSK9, PDGFD, PDLIM5, PHACTR1, POC1B, PPM1B, PROCA1, PRXL2A, PSRC1, RAI1, RNF181, SF3A3, SLC22A1, SLC22A3, SLC44A2, SLC44A3, SMAD3, SMARCA4, SNF8, SORT1, SREBF1, TAF1A, TBC1D7, TCF21, TCF7L1, TGFB1, TIMM29, TMEM150A, TOM1L2, TUBG2, VAMP5, VAMP8, WBP1L

Column: DataSheet_1.xls-Table22-Unnamed_1
Caption: (40). The majority of the participants were of European ancestry in each GWAS ( **Supplementary Table 1**)  Click here for additional data file
Genes (46): ABO, ACVR2A, ADK, AGAP5, ALDH16A1, C2orf69, CAMK2G, CASP7, CDKN2B, CELSR2, GTF2IRD2, IRAK1BP1, MAGOHB, MAP3K7CL, METRN, MIA3, MYOZ1, NCF1, NPC1, NUDT21, PHIP, POFUT4, POM121C, PRAM1, PSRC1, QPCTL, RAB44, RCC1L, REEP2, RESP18, RMC1, RNF43, SEPTIN4, SIL1, SKA2, SORT1, SPATS2L, SYNPO2L, TEX14, TRIM73, TSPOAP1, USP36, USP54, WIPF2, ZNF682, ZSWIM8

Column: DataSheet_1.xls-Table23-Unnamed_3
Caption: (40). The majority of the participants were of European ancestry in each GWAS ( **Supplementary Table 1**)  Click here for additional data file
Genes (106): ACTR10, ALKAL2, AMN, ARFRP1, AS3MT, BIN3, BLK, BLTP3A, C2orf69, C4A, C8orf58, CABP1, CCAR2, CHADL, CKB, CNNM2, COA8, COPZ2, COX6A1, CSF3, CSPG5, CTTNBP2, DEFB134, EHMT2, EIF5, ERBB2, ERI1, FAM117B, FAM167A, FAM86B2, FBXL20, FDFT1, FES, FIBP, FRMD8, GPX1, H1-0, ICA1L, ILRUN, INKA1, IP6K1, KANSL1, KCNJ11, KCNK7, L3MBTL2, LIN7C, MAP1LC3A, MARK3, MFHAS1, MIEN1, MSRA, MST1, MST1R, MTMR9, NAA38, NBEAL1, NCR3LG1, NEIL2, NFAT5, NFE2L1, NME6, NOB1, NT5C2, NUCB2, PDE2A, PGAP3, PIK3C2A, PNMT, POMGNT1, PPP1R18, PPP1R1B, PPP1R3B, PRAG1, PRR15L, PRSS51, RANGAP1, RBM6, RFT1, RHBDL1, RNF123, RPLP0, RTEL1, SFMBT1, SHISA5, SKOR1, SLC35G5, SMCO4, SMG6, SNF8, SOX7, SPPL3, STARD3, STMN3, STX19, TANK, TMEM69, TNKS, TRAF3IP2, TRMT61A, UBA7, USP17L2, USP17L7, XKR6, XPO7, ZFYVE21, ZNF7

Column: fendo-13-809445.nxml--Genes_within_clumping_region
Caption: < 0.01. The lists of shared loci of each trait pair are provided in **Tables 2**  Novel shared loci in the cross-trait meta-analysis of smoking status and T2D (p meta < 5 × 10−8; single trait p < 0.01)TNKSCAND2SMCO4INSRTCF7L2*RP11-90P16.1*TRAF3MIR5739, TTC28PLEKHA7DENND2A*ANK1MRPS35RCVRNSOX7CTTNBP2CRB2CCDC85B, CFL1, CTSW, EFEMP2, FIBP, FOSL1, MUS81, SNX32CLDN23PURGTRMT61A*IRS1*LINC00871DENND1ALPAL2YWHAH*SBF2, SBF2-AS1PIGUNLGN1LOC100188947EBF1*AUTS2WBP1L
Genes (19): ANK1, AUTS2, CAND2, CLDN23, CRB2, CTTNBP2, DENND1A, INSR, MRPS35, NLGN1, PIGU, PLEKHA7, PURG, RCVRN, SMCO4, SOX7, TNKS, TRAF3, WBP1L
